Paper: PMC8427033
Gene lists read by software from the paper's tables and supplementary files (Rummagene). Names were converted to human gene symbols, whatever the organism studied; row order is not kept.

Column: fonc-11-703501.nxml--Gene; fonc-11-703501.nxml--Gene_symbol
Caption: of CAVs and CAVINs levels with survival of the patients. We used Kaplan-Meier Plotter (**4**)  Correlation of CAVs/CAVINs transcription levels and survivals of patients with different HR/HER2 status of breast cancerHR (95% CI)CAV1CAV2CAV3CAVIN1CAVIN2CAVIN3CAVIN4
Genes (7): CAV1 CAV2 CAV3 CAVIN1 CAVIN2 CAVIN3 CAVIN4
